Paper: PMC11271779
Gene lists read by software from the paper's tables and supplementary files (Rummagene). Names were converted to human gene symbols, whatever the organism studied; row order is not kept.

Column: WJGO-16-3118.nxml-Table_1-Gene
Genes (11): HR, RAMP3, VSIG4, CHPF2, SLC29A3, PARP12, DNAJC1, PPIA, ADGRE5, NDUFAF1, SLC44A1
